Paper: PMC8428780
Source: Rummagene, which extracts columns of genes from supplementary tables. Genes are given as human symbols even where the study used another organism, and not in the table's order.

Column: v1.xml-Table_2-Symbol
Genes (13): ASAH1 ATP13A2 CTSB GALC GBA1 GLA LRRK2 PINK1 PRKN SCARB2 SMPD1 TMEM175 VPS35
